Gene lists read by software from the paper's tables and supplementary files (Rummagene). Names were converted to human gene symbols, whatever the organism studied; row order is not kept.

Genes (320): A2M ABCB4 ABI3 ACMSD ACOD1 ACTA1 ADAMDEC1 ADAMTS1 ADAMTS4 ADCY10 ADGRE1 ADORA3 AIF1 ALDH1A2 ANKRD1 AOAH APBB1IP APOBEC3A APOC2 AQP9 ARHGAP9 AVPR1A BATF2 BTK C1QA C1QB C1QC C3AR1 C6orf15 CA2 CALHM6 CCL13 CCL16 CCL18 CCL19 CCL22 CCL3 CCL3L3 CCL4 CCL4L2 CCL5 CCL7 CCL8 CCR1 CCR5 CCR7 CD163 CD163L1 CD180 CD1A CD1B CD1C CD1E CD209 CD226 CD300A CD300C CD300E CD300LB CD33 CD48 CD52 CD53 CD69 CD80 CD84 CD86 CD93 CDH12 CEACAM21 CHIT1 CHRNB2 CLEC10A CLEC4A CLEC4E CLEC5A CMKLR1 CMPK2 CNRIP1 COLEC12 CSF1R CSF2RB CST7 CXCL10 CXCL13 CXCL5 CXCL9 CYBB CYP26A1 CYTH4 CYTIP DCANP1 DCSTAMP DDN DDX60 DDX60L DOCK10 DOCK2 DOK2 EBI3 EGR4 ELMO1 ENPP2 EPB41L3 EPSTI1 ERVV-1 EVI2B F13A1 FAM186B FCAR FCER1G FCER2 FCGR1A FCGR2A FCGR2B FCGR2C FCGR3A FCGR3B FCN1 FERMT3 FGL2 FGR FOLR2 FPR2 FPR3 GABBR2 GAPT GARIN5B GIMAP1 GIMAP4 GIMAP5 GIMAP6 GIMAP7 GIMAP8 GLT1D1 GMFG GPR141 GPR183 GPR34 GPR82 GPR84 GUCY2C HAVCR2 HBE1 HERC5 HK3 HLX HROB IFI44 IFI44L IFI6 IFIT1 IFIT1B IFIT2 IFIT3 IFITM1 IFNB1 IFNL1 IFNL2 IFNL3 IGFL1 IGSF6 IL10 IL10RA IL1R2 IL27 IL2RA IL4I1 IL7R IRF4 ISG15 ITGAX JAKMIP2 KCNQ3 KIF1A KRT33A KRT36 LAIR1 LAPTM5 LCP1 LCP2 LGI2 LHX4 LILRA1 LILRA2 LILRA5 LILRA6 LILRB1 LILRB2 LILRB3 LILRB4 LILRB5 LPL LRRC25 LST1 LY86 MARCHF1 MARCO MATK MCOLN2 MEFV MMP9 MNDA MPEG1 MRC1 MS4A14 MS4A4A MS4A6A MS4A7 MSR1 MT1G MT1H MX1 MX2 MYH11 MYO1F MYO1G NCF1 NCF4 NCKAP1L NOG NRAP NRROS OAS2 OASL ODAPH OLFML2B OSCAR PARVG PDCD1 PDE4B PDPK1 PEG10 PIK3R5 PIK3R6 PILRA PLA2G7 PLEK PLGLB2 PMP22 POU5F1 POU6F2 PTGIR PTGIS PTPRC PTPRO RAB39A RASGRF2 RASGRP4 RCSD1 RELN RGS18 RIGI RNASE1 RNASE6 RSAD2 S100B SAMD9L SAMSN1 SASH3 SCIMP SEMA6B SIGLEC1 SIGLEC10 SIGLEC14 SIGLEC5 SIGLEC7 SIGLEC9 SLA SLAMF1 SLAMF8 SLC11A1 SLC16A10 SLC22A10 SLC2A3 SLC8A1 SLCO2B1 SNX20 SNX25 SPATC1 SPI1 SPMIP11 SPN SPP1 SRGN STAB1 STARD8 SUCNR1 SUMO4 SYT4 TAGAP TASL TDRD6 TFEC THSD7A TIE1 TIPE2 TLR8 TM4SF19 TMEM150B TMIGD3 TNFAIP6 TNFRSF1B TNFRSF9 TNFSF8 TRPM2 TRPV2 TUBAL3 TYROBP USP18 VSIG4 WDFY4 WNT7A XAF1 ZBP1 ZBTB16 ZEB2 ZNF280B ZNF366 ZNF804A
Column: 12989_2025_643_MOESM6_ESM.csv--Unnamed_0

Genes (69): AHRR ANKRD1 ARTN ATP1B2 C3orf49 C5AR2 CD247 CD69 CD7 CD93 CHRM3 CLDN6 CPXM1 CRYGN CYBB CYP1A1 CYP1A2 CYP1B1 EMX1 ENTPD8 EPGN ESR2 F2RL3 FGR FILIP1L FLRT2 GALNT9 GLIS1 GPER1 GPR17 GPR68 GRIN2D HORMAD2 HS3ST2 IL17RB ITGB7 KCNN1 KIF23 KLHDC8A KLHL38 MYLK3 NFE2 NKAIN1 NKD2 NPTX1 OCA2 OOEP PIF1 PLA2G4E ROR1 RPTN SHISAL1 SLC16A6 SLC6A3 SLC7A5 SMIM32 SOX30 SPDYE5 SPMIP11 STK32B TCAF2 TMEM156 TNFSF4 TRABD2B TSSK3 TTC36 UNC13C UNC5A VIPR1
Column: 12989_2025_643_MOESM7_ESM.csv--Unnamed_0

Genes (186): ABCG5 ACAN ACMSD ADAMTS12 ADAMTS9 AHRR ARTN ATP1B2 ATP6V1G2 AWAT2 BDNF BHLHE22 C5AR2 CA9 CAMK2B CAST CCDC42 CCL26 CD7 CGB5 CGB8 CHRM3 CHRM5 CHRNB2 CLDN6 CNR2 CPS1 CSF2 CSF3 CXCL12 CYP1A1 CYP1A2 CYP1B1 CYP3A7 CYSRT1 DACT2 DCAF4L1 DLX5 DND1 E2F7 EMX1 EPGN F2RL3 FABP12 FBXO43 FCRL6 FGF2 FGR FOXD4L1 GAB3 GABBR2 GALNT9 GAS1 GCM1 GEM GLIS1 GLP2R GNB3 GPER1 GPR183 GPR68 GREP1 GRIN2D HAPLN1 HCAR1 HEMGN HES5 HOXC8 HS3ST2 HSPB7 ID2 IL11 IL17RB IL24 IL6 IRF4 IRS4 ITGAX ITGB7 ITIH6 ITLN1 KBTBD12 KCNIP2 KCNJ4 KIF1A KIF23 KIF26A KLK5 KLK6 KLK7 KRT24 KRTAP16-1 KRTAP2-1 KRTAP2-2 KRTAP2-3 KRTAP2-4 LGI3 LHX4 LHX6 LIX1 LMO3 LRRK2 MAPK4 MEP1A MFNG MMP17 MSGN1 MYOZ3 NAT16 NFE2 NKAIN1 NKAIN4 NKD2 NKX6-2 NPTX1 OCA2 OR52N4 OTX2 P2RX3 P2RX7 PCBP3 PCDHA9 PIK3CG PIRT PLA2G2F PLA2G4E PNPLA5 PPP1R14D PRPH2 PSG3 PTGS2 PTH2R RAMP2 RAPGEF4 RASA4 REN RHCG RHD RND1 RNF144A RNF224 ROR1 RORB SFTPA2 SFTPC SH2D4B SH2D7 SHISA7 SHISAL1 SLC13A5 SLC16A6 SLC35F3 SLC35F4 SLC6A11 SLC7A5 SMIM32 SPDEF SPDYE21 ST8SIA2 STC2 STK32B STPG3 SV2B TAC1 TACR1 TBX2 TGM5 THBD THSD7A TIPARP TMEM156 TMEM270 TNFSF4 TPRA1 TSHR UCN2 UGT1A1 UGT1A3 UGT1A4 UGT2B28 UNC13C UNC5A UPP2 VIPR1 WNT16 ZNF488
Column: 12989_2025_643_MOESM8_ESM.csv--Unnamed_0

Paper: PMC12570438
